Paper: PMC10561080
Source: Rummagene, which extracts columns of genes from supplementary tables. Genes are given as human symbols even where the study used another organism, and not in the table's order.

Column: pjm-2023-022_sm.xlsx-Table_SI-Unnamed_2
Caption: Supplementary Material Details  Click here for additional data file
Genes (221): GNAI3 PRKCD CASP3 RPS6KB1 DLC1 ATG10 RAB1A CDKN1B ITPR1 CCL2 HGS ATG4D IKBKE WDR45 CASP4 PTEN MAPK8IP1 CASP1 TUSC1 MBTPS2 RAB24 NAF1 RB1CC1 PEA15 EIF4G1 CAPN1 MAPK9 BECN1 DDIT3 SPNS1 ATG4A VMP1 EGFR CTSL NLRC4 RUBCN HDAC1 MAPK8 LAMP2 HSPA5 KLHL24 BNIP3L MLST8 GOPC UVRAG SUPT20H EDEM1 RAB33B RHEB CANX SPHK1 APOL1 KIF5B ATG3 CDKN2A GAA CAMKK2 BAX EIF4EBP1 FKBP1B ATG5 ATF6 TP53INP2 PRKAB1 CHMP2B MAP1LC3A MAPK1 ATG16L2 BCL2 RAB5A ATG14 ATF4 CLN3 ITGA3 RPTOR FADD SIRT1 DAPK2 MTOR ULK1 EIF2S1 IL24 CAPN10 CCR2 AMBRA1 TNFSF10 USP10 IKBKB PRKCQ FOXO1 DIRAS3 RGS19 PIK3R4 DRAM1 NCKAP1 CASP8 ERN1 CHMP4B WIPI2 NRG3 CAPNS1 TSC2 PELP1 HSP90AB1 MYC NRG1 ATG7 ATG13 EIF2AK2 MAPK3 RAF1 CAPN2 ERBB2 P4HB IFNG ITGB4 TP63 MTMR14 GAPDH DNAJB9 ATG4C PARP1 CFLAR SESN2 ARSA CTSB ERO1A HDAC6 EIF2AK3 VAMP7 ATG2B VEGFA HSPA8 MAP1LC3B DNAJB1 SAR1A ATG16L1 SH3GLB1 RACK1 CALCOCO2 ATG101 WDFY3 SQSTM1 IRGM PIK3C3 BAK1 ATG9B PEX14 ZFYVE1 NBR1 RAC1 STK11 SIRT2 ATG12 TSC1 BIRC6 GABARAP PTK6 ULK2 NRG2 BNIP1 RAB11A ST13 ARNT BNIP3 NFE2L2 TP73 ULK3 FOS ITGA6 PINK1 RB1 GRID2 NFKB1 HIF1A RAB7A CD46 PEX3 ATG4B BAG1 MAP1LC3C TBK1 FAS GABARAPL2 TMEM74 CTSD HSPB8 ATG2A ATIC DAPK1 RELA BID NKX2-3 SERPINA1 BCL2L1 MAP2K7 BIRC5 FKBP1A VAMP3 CX3CL1 LAMP1 ATG9A TM9SF1 PPP1R15A NAMPT PRKAR1A GRID1 EEF2K NPC1 EEF2 WDR45B GABARAPL1 WIPI1 CDKN1A ARSB CXCR4 TP53 FOXO3 BAG3 ITGB1 PRKN

Column: pjm-2023-022_sm.xlsx-Table_SIV-Table_SIV_Statistics_of_autophagy-related_DEGs_in_TB
Caption: Supplementary Material Details  Click here for additional data file
Genes (47): ARSA BCL2 LAMP2 VEGFA IL24 RAB24 BAK1 TNFSF10 GABARAPL1 MAPK8 CXCR4 CDKN1A SPHK1 BNIP1 PRKAR1A ARSB CCL2 ULK3 DNAJB9 PEA15 BIRC5 HSPA5 BAX MLST8 RGS19 GAA NRG1 FADD UVRAG ULK2 TUSC1 BID SQSTM1 NFKB1 DAPK2 ITGA6 PTK6 ATG16L2 BAG1 RAB5A EIF2AK2 DRAM1 PPP1R15A FOS SESN2 ATG2B CCR2

Column: pjm-72-3-pjm-2023-022.nxml--MNC; pjm-72-3-pjm-2023-022.nxml--Degree
Caption: used to calculate the critical coefficients of DEGs, respectively. Then top 10 hub genes (**Table I**)  Top 10 hub genes obtained by five algorithms of the Cytohubba. cytoHubaSQSTM1MAPK8UVRAGHSPA5GABARAPL1ULK2BAXVEGFAFOSFADD
Genes (10): FOS FADD GABARAPL1 VEGFA BAX HSPA5 UVRAG ULK2 MAPK8 SQSTM1

Column: pjm-72-3-pjm-2023-022.nxml--MCC
Genes (10): UVRAG RAB24 LAMP2 ATG16L2 GABARAPL1 DRAM1 ULK2 ATG2B SQSTM1 MAPK8

Column: pjm-72-3-pjm-2023-022.nxml--EPC
Genes (10): GABARAPL1 LAMP2 BAX HSPA5 ULK2 FOS MAPK8 SQSTM1 FADD UVRAG

Column: pjm-72-3-pjm-2023-022.nxml--DMNC
Genes (10): ULK2 GABARAPL1 BID BAK1 LAMP2 RAB5A ATG2B RAB24 DRAM1 ATG16L2
